Paper: PMC7840205
Gene lists read by software from the paper's tables and supplementary files (Rummagene). Names were converted to human gene symbols, whatever the organism studied; row order is not kept.

Column: VMS3-7-16.nxml--Enzyme
Caption: Gene‐specific intron spanning primers for equine CYP1A1, CYP**2**  Accession numbers and primer sequences for CYP1A1, CYP2A13, GSTM1, GSTP1, SOD3 and GAPDH respectivelyCYP1A1CYP2A13GSTM1GSTP1SOD3GAPDH
Genes (6): CYP1A1, CYP2A13, GAPDH, GSTM1, GSTP1, SOD3
